Gene lists read by software from the paper's tables and supplementary files (Rummagene). Names were converted to human gene symbols, whatever the organism studied; row order is not kept.

Genes (25): ACACA ACSS2 AKT1 AKT2 CDC42BPB CTNND1 EPS8L2 FLNB IRF3 MAPK1 NFKB1 PRKAA1 PRKDC PTK2 PTK2B RB1 RPS6KB1 RTKN SET SRC SSH3 TUBA1C TUBB4B TUBB6 WASL
Column: main.nxml--Gene_symbol
Caption: significantly upregulated proteins and phosphoproteins common to all grades are shown in Table 1, **Table 2**  Partial list of phosphoproteins commonly and significantly upregulated among all grades of meningiomas compared to normal meningeal tissue (log2 fold-change ≥ 1.5; p-value < .05). Phosphoproteins specific to one of the two groups compared were assigned a fold change of infinitySSH3ACSS2FAK2MRCKBAKT2RPS6KB1RTKNNFKB1WASLIRF3RB1AKT1EPS8L2CTNND1ACACATUBB6PRKAA1S10AAMAPK2TUBA1CSRCFLNBPAXIFAK1MP2K4MP2K2SETTUBB4BPRKDCNUCL

Paper: PMC6412084
